Paper: PMC13042855
Gene lists read by software from the paper's tables and supplementary files (Rummagene). Names were converted to human gene symbols, whatever the organism studied; row order is not kept.

Column: ADVS-13-e16704-s001.xlsx-eTable7-Unnamed_5
Genes (1758): TBX4, ACO1, LMO3, SGMS2, ADORA2B, KIF26B, ALDH3B2, IFT88, CYRIA, VCAM1, LRP4, IHO1, MXRA8, GPRIN1, MCCC1, SLC39A14, AIFM3, MKRN3, GPX5, KLF2, GRHL3, P2RX3, SV2B, POU2F3, WDR11, MTOR, CTNND1, ATG7, ADAM30, CCDC136, TMEM33, TTLL8, FABP6, SUSD2, FGFBP2, RNF122, RAC1, CRYGN, RASA3, SPOCD1, GMDS, MED13L, FAM47E, EHD3, MACROH2A2, TIMM50, SLC22A23, LY6G6C, HEPACAM, FERMT3, RREB1, CAVIN1, ERN1, PRSS23, ZNF212, HYAL2, ATG4D, PARN, SYTL3, PPA2, WFDC1, INPP5F, CD5, RNASE7, UBE2D1, ZC3H12D, HTR3D, PXK, LTN1, DOCK10, CDH22, PXT1, ZDHHC7, SIGLEC15, PIPOX, ANKRD11, ZNRF1, ST6GAL1, MYOM2, ACTR8, TMEM100, DDX52, JMJD8, CIZ1, GCNT2, PDZD7, TSNARE1, KCNQ1, NHSL1, ITGAL, ENPP2, SPATA13, PFN3, ARHGAP10, MEIS1, GATAD2B, RARA, KCNJ5, KCNJ11, TMEM161A, RWDD3, RNF207, NGFR, SSBP4, UPB1, MESP1, FAM114A1, DDAH2, HERC1, BCL9, TRAPPC9, SPMIP5, RHOJ, GOT2, ADAMTS2, CHURC1, PHACTR2, CCM2, AURKB, SCN5A, ABHD8, SVIL, DENND3, MAFF, DPY19L3, GSTM4, LRP5, RPTOR, HNRNPA2B1, UAP1L1, GALNT6, OR4N5, DGLUCY, H1-0, AGAP1, STAT5B, PRSS22, MEOX1, ICOS, EMILIN1, NSMCE2, PRDM8, UBXN10, KIAA0513, AUTS2, ATP2B1, CACNA1G, PRDM11, MEIS2, NOD1, TENM4, PRKAA1, SETD1B, RNF112, CBFA2T3, GLP1R, ST3GAL6, COL14A1, PDIA5, TMC6, MCC, TBC1D8, NEU1, TRIP12, DTX1, MIA3, ADAD2, HOXB2, CD6, OSGIN2, NBR1, IL32, CECR2, P2RY1, TNXB, TRIT1, CMC1, NKAPL, ROBO3, NAV2, MBNL2, PIGZ, TRIM59, GSDME, PTPRN2, TEKT5, HDAC7, LAPTM4A, ACSM3, IGF2BP2, TAF1B, HILPDA, RYBP, OBSCN, C12orf76, FMNL3, FOXK2, MC1R, GAD2, DENND2B, RNF139, SMARCD2, IFT56, NAXD, GABRG1, PGA5, SMAD3, CNGB1, CSRP1, HDAC9, ADO, SMAD6, COL5A1, SAMD13, NCEH1, SYTL1, GSE1, SGK2, AGAP2, USP2, HACD3, PXN, VPS53, TBC1D20, BTBD16, GIPC2, CTBP2, JPH1, SAYSD1, IKBKE, SRRM3, DSC2, ULK2, SLC4A8, LOXL1, PLEKHG4B, CPAMD8, NHLRC1, NCF4, NTM, CC2D2A, RAB19, ASPSCR1, PPP1R9A, TACR1, IFNGR1, ANXA9, CDK5R1, C1orf53, CCT7, GPR3, LBR, ZNF362, FIP1L1, MFGE8, UBA3, TACC2, PTPN21, TTBK1, TNF, MMP13, MAPKBP1, ARHGAP26, ADGRD1, MTERF4, CRELD2, CCDC6, SIRAL2, CHGB, ZNF19, LZTS2, ENAH, PTGER1, TACC3, KCNK9, P4HA2, MRPS25, DUSP15, CREB5, KIF5C, TTC27, RPL28, FAM13A, CNTNAP2, INF2, ACTL9, MTSS1, LNX2, CD38, XYLT1, NRG1, RPS5, STAT5A, FBLN5, ERBIN, ADD3, KMT5A, MNMIP1, DTNBP1, RMDN1, NRP2, DAB2IP, PLEC, ATF7, LONP1, TMEM181, SLIT3, KCNAB2, ZFP41, PANK4, PCNT, PIK3CD, ELK3, MIDEAS, FAM76A, MRPL16, NADK, IZUMO1, RAB4A, CAMTA1, CRISP2, ZNF710, ZNF274, MPO, MARK2, LPL, MAD2L1BP, TRIM67, CCR6, CPNE9, CDC50A, LMO7, SECTM1, LY96, UVSSA, IFT38, TPCN1, TRIM27, SYN3, RABGAP1L, LSR, ELF1, SNRNP70, TXNRD1, PFKFB3, CALCA, WNK2, GNG2, CYP1A1, IRS1, CAPN1, COL23A1, PTPRF, RASGEF1A, PAX2, USP44, PPP2R2D, ASIC1, ZBTB4, TCAF1, OPRD1, SLC25A42, EVL, LILRA1, HMGA1, MGAT3, PLAGL1, MRPL23, MYBBP1A, SBNO2, DAXX, ZNF800, TNRC6A, NDRG1, WDR35, BDKRB2, NDUFAF6, APLP2, LNX1, TRAM1, SLC7A11, SLC67A2, CDK6, ITPKC, MLNR, TOP1MT, CDO1, IGFBP2, NRCAM, GPR20, GPN3, TRIM71, MRPL22, VARS1, PPP2R2C, WDR90, FAM184B, GGA2, SIRPG, POLDIP3, SPOCK2, RPS19BP1, NOSIP, ZBTB3, ABLIM2, DUOX2, BST2, ARHGEF12, WDR46, SAG, PRDX2, PCYT1A, GALNT8, CPA6, GFI1, PGF, CFB, SFRP2, PCNX1, RGS1, LPO, KANK2, TTC22, CYB5R3, PDE6H, TNRC18, SBF1, SLC25A46, SSBP2, CPZ, ATP6V0A1, MRPL24, CHFR, DYRK3, GJB6, MYCN, PCDHB5, SPATS2L, HSBP1, COMT, CRHR1, TP53RK, RASSF1, SLC22A16, KLHDC4, RRBP1, GSDMD, TMEM165, JCAD, MED21, PRRT1, POLR2E, NEDD1, PPP1R18, ACTR2, CAPZB, COTL1, NRXN2, TPCN2, HOXB7, NDST4, CHRNA5, ENDOD1, LAMA5, LRRC66, ZC3HAV1, MCPH1, SLC39A11, BACH1, CACNA1D, SP110, RHOD, TCEA2, PDLIM1, ASAP2, ALG10B, SLC11A1, PACS2, TNS1, PRAG1, CACNB2, ARL4C, EFR3A, WFIKKN2, PLD2, APMAP, BCL2, ZMIZ2, PDYN, RPN1, ST7, PDXP, EBAG9, BATF, ANO1, CRISPLD2, ZFPM2, DHRS7C, CPNE2, SIM2, HERC3, SYNGAP1, WDR82, ZNF485, PRKCA, KLF16, ABLIM1, CBR3, NEFL, KCNK10, DGKA, FAM178B, ABRA, VAC14, ATOH8, NTNG2, RIN3, CATSPER4, SYTL2, ELOVL7, ERMP1, PET117, MTAP, GRIN3B, GNG12, KLRG1, HLA-DMA, ASXL1, SLC2A14, STK11, HNRNPF, GEMIN5, ZBTB38, QTGAL, OSBPL5, TSPAN14, LDB3, TMPRSS9, FIBIN, IL27RA, FAM89B, IKZF4, GALNT17, RBBP8NL, SPIRE2, AP1G2, PIKFYVE, SOX10, BCKDHA, TOX, ETHE1, PON1, SNRPN, LARP1B, AKAP11, ATOH7, GTF2H1, COL2A1, CRTAC1, THADA, SMAP2, LRRN4CL, ZSCAN30, HOXB3, AMOTL2, EXT1, CNNM1, GRB7, PEBP4, KDM5B, ZNF592, RORA, PCED1B, ZBTB18, CCDC33, WT1, LRRN1, GRK6, CERS4, RBM8A, TBCD, HM13, MGRN1, ADAMTS18, C1QL4, CYTH4, USF3, PHLDA2, ORMDL3, STYXL1, CHRM1, EVA1B, HSPB1, SLC6A6, HERC5, SLC45A3, PRDX1, JAZF1, GNS, CYP1B1, SBK1, NFATC4, TDRD9, ENPEP, EIF3B, RUNX3, HPS4, MESP2, KIF13B, HOXB9, KCNH2, JARID2, ZCWPW1, UROC1, ABCF3, GIMAP1, C2CD2, RIN2, PEMT, WNT5B, RASGRF2, MN1, HTT, HROB, PAK1, PUS1, OTOP3, ZNF827, FGD3, MANBAL, FBXL5, LY6K, RPS6KB2, C8orf48, HDAC4, MYBPHL, NR1I2, SERTAD2, RPS6KA2, SLC7A8, CD200, FBXO11, XRRA1, CABCOCO1, LSP1, RPS6KL1, EGFLAM, CASQ1, KCNH3, DOCK9, SLC20A1, CARNS1, MMP15, RPL35, LRRC59, SLC25A18, ACKR3, OGFOD3, SLC26A6, ENTPD7, ZNF232, C1orf21, PEX6, PLPP2, SLC23A2, LHFPL3, CNNM2, RGMB, HOXC4, KLF13, WBP1L, ZAP70, RGL1, RBM38, MUC6, COLEC11, LMO1, PBX2, ATF6B, ATP5MC2, MAML3, IL19, WRAP73, ZNF503, ADAM11, LPCAT1, PRR35, AMPD2, ADCY9, CYP1A2, RBKS, TCF7L2, CCL16, MROH7, PSKH2, NLRP6, TCF3, SPEF1, TNFRSF25, GPR160, EFEMP2, DNASE1L3, FEZ1, PLXND1, ZCCHC24, MSX2, MAP4K1, PNMA8B, RGS3, ADAMTS9, TMEM209, AGO2, TSHZ3, LRRFIP1, DTNA, ST6GALNAC3, SLC16A12, LARGE1, EPHA4, FAM20C, HCRTR1, DHX16, TAFA2, KCNS3, RAPGEF1, SRSF3, CZIB, MDFI, SCAF4, DEPDC1, MGAT1, PSMA7, ESRRG, OSBPL6, SIN3B, SDK1, UBE3C, PKNOX2, PHACTR1, DLGAP2, MUC2, CERK, CFAP69, CPA5, SLC24A3, LDHC, FILIP1, SKAP1, SANBR, UBA7, WDR33, SPRY4, C17orf58, OXR1, CD2AP, SHISA2, SIPA1L3, AMPD3, GALE, CREB3L2, XYLT2, MTSS2, FBLN2, FAF1, SHROOM3, RIN1, PRELP, CUTA, S1PR1, GALR3, STX1B, IKBIP, FBXL18, CEMIP2, REM2, TEAD3, ADAP1, SLC26A8, MAPDA, TBC1D1, AP2A1, KIF21B, CLUL1, TMEM26, NFE2L2, RCN1, MAP3K13, OLFM2, GASK1B, ADCY1, HNRNPLL, PLEKHF1, CRYL1, LRP8, SKAP2, MACO1, ABCC2, FBXW5, C14orf180, SP7, METAP2, MRGPRF, ZFHX3, PTPRH, ATP5ME, CDC25B, FBXO5, MYO9B, CALD1, POLR3E, CUX2, ITGB7, SORCS3, RBM26, RIPOR2, TNIP1, GRK5, SEMA4C, LMNTD2, PDE4D, GAS7, RAB32, SEPTIN9, CCDC85C, KREMEN1, SRGAP3, ZNF536, HELT, MYLK, EML1, MAEA, MARK1, BAHCC1, BTG2, YPEL4, DOCK5, SEC22C, NLGN2, HK3, MSR1, BCL7C, WDR1, NALF1, SYNJ1, EPHA2, CTSW, ABTB3, TMEM200C, ITPK1, NCR2, EMID1, CARS2, MAB21L3, HNRNPUL1, H1-1, FHIT, SLC6A5, ANKH, ZNF518B, ANK1, CDK4, CD93, FOXD2, ETS2, FGD5, ITGA2B, SYPL1, USP46, CLIC1, IKZF3, NXN, HCN3, PARD3, DDR1, ASB1, MKS1, PRKCZ, SYNE1, VDR, TTI2, ARL14EP, STARD13, IFITM1, RPL23, CCM2L, SAMD12, ROBO1, PTBP1, RTN1, UBE4A, TAFA3, E2F6, GRM7, PAFAH1B1, NIBAN3, DGKI, MCOLN3, PPT2, SLC50A1, BTBD19, VWA7, PALM, ADTRP, SLC2A1, QSOX2, LIMCH1, PPARGC1A, RDH5, CCN2, INHBB, MSI2, EFCAB14, MEGF6, DTNB, WFS1, PTP4A1, ETS1, HTRA4, CMTM7, MAD1L1, DDR2, ATXN7L3, CDK2AP1, NACAD, PNMA1, MEIOC, CCDC71, TEAD1, NEFH, OR2W1, ANKS1A, TIPE1, MYOF, SLFN13, NEK4, FAM216B, THBS1, SLC4A11, ACAT2, SLC12A4, RBFOX3, DCK, MYADM, CABP1, TNFAIP8, SLC23A1, RNF217, OSBPL10, SERPINE1, HS6ST1, ARPP21, MIER2, TEDC2, GATAD2A, MAPK1, GNG7, CELSR2, TRIM68, HIP1, C2CD4A, CELF1, HIC1, RAI1, RFC3, GJA5, DAPP1, VIPR1, CLEC3B, P2RY6, AGPAT3, IER5, TBPL1, SAMM50, BRSK2, HSD17B14, LEP, GFM1, AMN, SH2B2, FOXP4, NAV1, SHBG, NR2E1, ADPGK, CD200R1, SLC35F6, B4GALT1, SAC3D1, STRA6, XPO6, LY6E, DUSP29, FURIN, GOLGA3, TM4SF19, KCNAB3, GABBR1, MAST1, AFF3, KLHL36, MYO10, FKRP, SLC17A2, AHNAK, TLCD1, NR2F6, BCAT1, TRAF3IP2, METTL26, RGS22, SOX7, EPHX2, EBF1, REP15, BMPR1A, SRRM4, BMP4, PON3, KDM2B, YPEL3, FN3K, PIK3IP1, B4GALNT4, SRSF1, PAQR5, CACNA1I, FRRS1, NACC2, MYB, FBXO17, MAP2K1, KRT2, HRC, ALPG, JCHAIN, EXOC2, EYA4, MLH3, DLG2, CALM2, RBM47, GTSF1L, GPSM2, TBXAS1, RCBTB1, GNA12, DNAH1, ZBTB14, ANKRD33B, TRIM41, METAP1D, KLHL29, ARMH1, CLBA1, SERPINB1, CASP8, FAM131A, CLEC2D, BEST2, STXBP4, EVI5, TMEM201, LRRK2, SLC35F3, GPR85, TEX12, YWHAG, SGK1, IL22RA1, CLASP1, MAST4, RPS15A, SH2D7, GIMAP5, ACLY, ZNF264, SNRPF, TRERF1, ADCY7, LGTN, TMEM131L, PEX10, KAT6A, TUBGCP6, PRDM10, ZDHHC14, RFTN1, PPP1R10, GALNT2, ST3GAL3, MMP14, ZDHHC1, REST, RBMS1, INTS10, ARHGEF7, LRRC73, ARF5, COLEC10, DENND1C, KIF6, ARHGEF10, RADIL, SLC44A4, ZC3H12A, MBP, PTPRN, TNN, TNR, FFAR4, IRAG1, INKA2, LMCD1, FAM184A, RNF144A, ZBED4, LDLRAD1, ECSIT, ZC3HAV1L, FOXI1, CLEC11A, MRPL20, SPATS2, CRTC2, TEPSIN, TMEM63B, ZNF615, TGFB2, PYGM, RGS12, TAF10, TNRC6B, OR4K15, STAM2, JAKMIP3, TPK1, SOCS2, SCHIP1, PAG1, COL11A2, EML4, CX3CL1, NUDT14, PRDM1, PTBP2, LMBR1, SMPD3, RAMP3, MFSD1, FRMD4A, N4BP2L1, DIP2C, BCL2L14, INPP4B, PRPF40B, ZNF395, LTBP2, TMEM97, ADORA2A, GPC6, TRPC4AP, ATG13, POT1, TRIM65, TYK2, USP7, CENPF, LIN7A, KLHL31, OLIG1, GPC2, CPNE7, PSMB9, AP3B1, KCNN4, ZG16B, ELN, CCRL2, FIS1, MTCH1, UBALD2, CNDP1, DNALI1, TRABD, BAIAP2, PYROXD1, SIK3, CXCL9, SKI, POMGNT1, CLN5, AKAP8L, ASB10, TBC1D23, MRPS33, SRCAP, FCRLB, JPH3, TBCC, GPANK1, PDE2A, MPPE1, TTPAL, NCOR2, PIEZO1, TBC1D16, OR1F1, EHBP1L1, PRPF8, AXIN2, DDIT4, TLE1, EPHB3, BAG3, TLCD3A, TNFRSF11A, GNB5, CHN2, CNKSR3, LMF1, SLC35C1, KLHL3, TRIM2, DNAH17, MSX1, INPP1, ELAVL4, JAG2, MROH6, NFIX, PCNX2, SLC44A2, GTSF1, RHOBTB1, KCNIP3, SPO11, CSF2RB, CRIP3, TGFBI, KCTD15, PRKAG2, TRAF5, LDLR, ZIC4, LASP1, RBPMS, COL1A1, ASB6, SPON1, TMEM126A, CHL1, TRHR, PLCL2, PARP16, ZSCAN1, GCNT3, PRELID2, SLC16A3, ZNF337, ECHDC2, CHD3, SLC7A9, PABPC4, EPS8L2, POLD2, SOX18, PRRT4, SLC6A12, PASK, GABRB3, ACSF2, ENPP6, SHCBP1L, TNK2, FBXL16, VASP, PIK3R2, NIN, SEC14L1, LHPP, C11orf91, TTLL10, CCDC172, PRKN, VWA3B, EVA1C, SPSB3, CDKN1A, LIME1, ACRBP, KCNA6, PLVAP, SSBP3, TNNT3, PEX14, LARP4B, NLRP7, RIIAD1, CES4A, PLA2G4C, SGPP2, HSPA12B, CMYA5, BGLAP, LAMB3, ZNF529, ATM, EHD4, BIRC6, KLHL26, WNT3, MS4A10, TEKTL1, LUM, DLK1, BICDL1, PTGR1, NXPE3, ITGAM, ANXA6, NEK5, DCTN6, GNPTAB, MACROH2A1, ZNF239, HTRA1, CSRNP2, WDFY4, BRF1, TUBB1, ZFPM1, ATP9A, NDUFC1, ECE1, B4GALT6, LTA, SYT13, DNM3, GAD1, RNF175, PRRX2, UPF1, MYMK, LIMD2, ATP1B1, PPFIBP2, PRDM16, CYFIP1, OR5D16, SIAH1, EEFSEC, LYPLA2, IDO2, F11R, SERPINB5, RBPMS2, DLGAP5, DPH7, CAMK2B, NPTN, RAP1GAP2, IFT140, COL25A1, PITPNM3, TMEM132A, TOM1L1, TP63, C1QTNF1, EAF1, B3GNT8, LCK, TMEM63A, VIPR2, LRRC8D, SEMA6A, FAAP20, RUNX2, FERMT1, YJEFN3, RXRB, CAMK1D, DDHD1, MDN1, SIGIRR, GFRA3, SCAND3, SIPA1, S100A3, DEFB132, CS, CHLSN, ABCC1, EEIG1, MBNL1, PEBP1, GLIS1, HSDL1, GLO1, TFDP1, OR2B6, PPP1CB, LPCAT2, KHDC1, ZMIZ1, BID, NFATC1, RBFA, MVP, LGALS1, STK24, GPM6A, COL13A1, PTBP3, RPL13, STEAP2, GRHL2, CSGALNACT1, HOXA2, SGIP1, TRPV4, FBRSL1, MPIG6B, LPIN1, FANCC, HK1, TPST1, HFE, FHIP2A, LRIG3, CD274, DAPL1, ZNF808, DLC1, GDNF, SLC26A1, WDR41, HOMER3, GPX3, KIRREL3, TLR6, ZNF233, SLC28A1, RALGDS, TACC1, SORL1, CTDSPL, PSMA8, TSEN34, ANP32B, PRKCH, LRRC32, CISH, CPTP, ZNF787, MRPS15, COL6A3, NRG3, ITPKB, VPS13D, CCND2, OSCAR, NID2, LDHD, ABHD10, CLDN14, PRSS36, PIP4K2A, IGF2BP1, ANPEP, PCDH9, SPATC1, TUBB, CTBP1, CDK5RAP3, AIRE, TMPRSS12, DIXDC1, NAA60, PPFIA3, ADSL, CAMKK1, NFKBIA, RNF157, SOAT2, ADARB2, TESC, GATA2, PLEK2, PIK3R5, ZDHHC21, SNX30, MDFIC, EXOSC2, FTO, FAM20B, HTR1D, PLCL1, RGL3, CYP2D6, TUT7, RBM20, CIITA, AHRR, IMMT, ARHGAP21, PARP4, LY6G5C, FAM171A1, TGFBR3, SLC25A25, SDCBP2, RPS6, CCN5, TCHH, HIVEP3, SAA4, ARHGEF15, RARG, ZBTB46, SAMD3, CST6, HAL, UCP3, CTSG, LDHA, LINGO3, COX6A2, PLLP, EEF2, MFHAS1, STX2, ESPNL, BTRC, RDH13, ALDH1A2, TRMT6, XPNPEP1, SMAP1, RUNX1, RHCG, ABR, BMP6, NOD2, UCP2, SH3BP5, NEK3, MYO16, MAPRE2, DYSF, TMTC2, AGPAT4, SYNGR1, GALNT5, SLC7A1, DNAJC9, ALKBH5, KCNT2, WDR26, MEF2D, LTA4H, CIBAR2, SORT1, BAG6, PILRA, ESR1, ANXA4, NSD1, SYNPO2, BICD2, LTB, SSH1, RNF39, CELF2, BMPR1B, BUD13, HLA-DOA, SNX8, HLCS, ANKRD24, ARHGDIA, LTBP4, GJD3, ABCG1, COL18A1, CCDC47, ELMOD2, AQR, HLA-F, MAP1LC3A, ARHGEF19, ZC3H12C, NLRP2, CARD11, EVC2, GLB1, CLEC9A, SLC17A9, ACSF3, PSMB10, SLC25A51, ROR1, PRKG1, PRR5, FAM241A, SETD7, IL7, CFDP1, DMBX1, ZNF292, ADHFE1, ZNF415, PPP1R1B, RASSF5, SUFU, SLC9A3, ADGRA2, ANGEL1, NID1, FYB2, PACRG, GARIN5B, FGFR2, MSGN1, TRIM35, ERRFI1, PHAF1, XKR6, MKNK2, ZNF365, SPINT1, ACOT7, CD84, VAMP2, HAP1, ATP6V0D1, LPAR5, KNDC1, DCAF4L1, VWA1, VGLL4, INPP5A, ARL5C, BRD1, BTBD3, HIGD1A, ENOSF1, TPPP, IGF1R, TNFRSF1A, KCNQ2, STARD9, TIAM2, ZC3H3, VSIG10L, SEC23B, NCK2, CD52, PC, PROZ, TMEM256, E2F1, ERI1, POLR1E, RNF216, SLC7A4, SLC52A3, TJAP1, ZNF284, FAM234B, FSTL1, ATXN10, RGS11, DPM2, CDK5, FRMD6, SPSB1, EDN2, ULK3, ACOX2, RPS18, MYO1G, LCP1, DNMT1, CYP4F11, HEPACAM2, KIF3C, YPEL2, INPP5D, PDE11A, DGKB, TBX3, AGTRAP, PLEKHG7, PGGHG, TREX1, TCF7, ENO1, EVA1A, PLEKHA6, APBA2, BTBD9, FAM169A, LIMD1, LTBP3, FBXO4, SLC25A2, TMEM245, BSN, FN1, CPA2, ATP10A, CALN1, ATP5MC3, CLHC1, HIBADH, HOXA10, CACNA2D4, HLX, PKLR, CCDC146, CRIP2, STXBP6, EIF2AK4, PANX2, TMEM184B, KRT28, SLC25A24, MAP6D1, STIM1, CD8B, P2RX7, PLPPR3, CATSPER2, CKAP4, NUP210, TMPRSS4, TVP23C, IL17RE, MYL9, STK39, IFIT5, TFR2, ADNP, CD48, BABAM2, PNPLA1, NUAK1, NIPSNAP1, ETNK1, EFNA5, FANCD2OS, B3GALT4, RBP4, AP1M2, RBM33, SUSD6, ANGPTL6, NEK7

Column: ADVS-13-e16704-s001.xlsx-eTable12-Unnamed_9
Genes (915): ASNS, TNRC18, DTHD1, CXCR5, SORL1, PSMA7, TBCD, ANKS1A, SLC2A1, MAP2K5, LRP5, VARS1, AQP1, EEIG1, RELL1, NADK, GPSM3, ZNF710, BMF, MCC, KCNN4, ENTPD4, GPR68, MAD1L1, SLC50A1, FECH, KRT1, CLU, RORA, RNF39, ZC3H3, TAF1B, CAMTA1, CACNB2, TCP11, CEP135, PODNL1, REEP4, RERE, B4GALNT4, SCD, ADGRL1, GJC1, CBX7, TDRD10, TLCD1, SHLD1, USP2, PGAP3, PUSL1, PDZD2, TPI1, TNN, FAM110A, ARVCF, ITGB2, TSPAN4, IL3, KIAA1614, TELO2, MAPK7, HOXB4, CALHM2, QTMAN, TRAF3, SRGAP3, LRRC8D, CHLSN, KLHDC8B, CSRNP1, ARHGAP20, LTA, GTPBP1, TMPRSS6, PELI2, GTPBP2, JCAD, ARMC7, PDE6G, NKX6-3, PRR15, ARHGAP21, HOPX, NXN, JARID2, APBA3, HIF3A, WNT8B, MPRIP, SLC9A3, PNMA1, MTRFR, DTX1, BCL7A, ACTB, ADRA2A, RPS6, FGF23, TIAM2, VMP1, GDF11, KIF3C, PLD6, EFNA1, KLF13, EVC2, CSRP1, ANKRD11, SEZ6, TXNRD1, GBP5, FAM171A1, NFIC, OR2B6, CDKN1A, GGA2, CNTNAP2, SNX15, TCEA3, OCLN, FOXI2, SIN3B, COL25A1, ADH1C, KCNAB3, PEX10, FRMD4A, RGS3, CYTH4, CLSTN1, ITGAM, TECPR2, SLC40A1, EXOC2, DLG5, SLC39A1, SGIP1, TBC1D16, CFLAR, SPG11, KLHL6, ADAMTS10, TLL2, ZNF19, ACOX2, CHRNA5, PLAGL1, C6orf132, DOK4, DDHD1, HPS4, CHRM2, IGF2BP3, TRMU, SPATA33, SLC5A4, ZC3H12A, GALK1, CNOT12, HDAC4, SEL1L3, LIMD2, TACC2, SMG6, DBP, ANXA4, TFPI2, CSF2, EVA1B, NFATC2, SRRT, TRIL, MEOX1, CD59, LSM4, FSIP1, MLXIP, CAMKK1, COLEC12, ADO, CREG1, PACS2, PTK7, RARA, PRRT3, DPM2, NEK6, NFE2, SORBS1, TNFRSF4, LTB4R, VKORC1, STK24, CDKAL1, GPR39, KCP, UBE2Z, LATS2, SETD1B, GALNS, MTSS1, DNMT3A, PMEPA1, PATL2, PKM, PITPNA, ULK4, CNR2, TCEA2, EDN2, KMT5A, APH1B, BTBD19, DUSP4, ZNF608, FURIN, CAND1, MBNL2, POU3F1, LRRC47, PPP1R15A, TTYH1, PTGDR2, GALNT2, CRYGN, TOLLIP, NFE2L3, RBM26, RBMS1, HNRNPL, BASP1, NR1H3, IFT122, HMGA1, THBS1, RPS3A, SPN, PSD, ARHGEF12, CENATAC, NFKBIA, FCRLB, PPP1R13L, PRSS23, LPCAT1, UBE2D3, XKR6, MINK1, RUNX3, BAHCC1, C1QTNF3, EFNA5, ZDHHC14, EZR, LOXL1, KLHDC7B, JADE1, LMNA, SLC4A8, ELK3, KLC2, RFX7, SLFN12L, REM2, WDR91, RHOG, FAM181B, RIN3, PYROXD1, ZNF354B, PRDM16, DGKD, GRK5, SSH1, PLCL2, TPM1, TAP1, FBLN2, ITIH1, HOXB3, EOMES, HIVEP3, RPL28, UBASH3A, SERINC5, MAPK13, SELENOT, MTURN, WBP1L, DENND1C, CLN5, ZBTB4, AXIN1, TMEM114, SLC1A5, SKI, C4orf36, CSF2RB, IL4R, SPSB1, NOTCH1, SLC29A1, IFITM1, PTK6, KCNA3, REST, GLIS1, OSBPL5, BIK, ARPC1B, IL7, LRRC32, RBPJ, UNC45A, CCDC92, PANK2, EFCC1, RELT, GFI1, LRIG1, ADK, FAM222B, ADAMTS2, XPO6, ELP6, MFHAS1, RPTOR, SFRP5, MRPL55, CYSTM1, ZNF385D, NRG2, PTGFRN, ST7, PTPRN2, MAPKBP1, KIF1C, LY6G5C, TEKTL1, UBE2G2, ABCC1, MBLAC1, EXT1, PIK3IP1, ST3GAL1, BCL2, LRRC43, ITGAL, BCO1, GNG11, ACOT2, NDUFS5, NRROS, MBTPS1, RAPGEF1, GAS7, F2RL3, DOK2, HIC1, PSMB8, ECE1, DDIT4, DUS2, RPS18, AVP, SEMA7A, DUSP6, NREP, DUS1L, PODN, DGKA, CYP1A1, SHANK1, RBM20, TLE3, WWOX, POLRMT, FKBP1A, SMOC2, AHRR, FBLN7, SLCO3A1, EGLN2, FAM171A2, TPM4, HDGF, MS4A15, TEX19, ABCC4, BNIP2, SLC43A3, LINGO3, CDC7, H6PD, PRKCZ, ELOVL2, PRDM15, CELF1, CRYL1, CCDC71, SLC18A2, ASIC2, FHOD3, BST2, LGR6, MCF2L, FCN2, VPS25, PPARGC1B, MIDEAS, TNFRSF1B, PLAT, PLEC, CD300A, ITGA2B, HMHB1, FLNC, UNC119, TSEN34, FNBP1, KAZALD1, DNASE1L2, DTNB, OPRM1, LIME1, CYP26B1, CERS4, NME9, B4GALT1, GSTO2, ROR1, PLXND1, CBFA2T3, WDR5, KLF6, CD247, MT2A, RPAP3, TIGIT, CPA3, SORCS2, ARID5B, TM4SF19, ACHE, TM4SF5, SHANK2, ARAP1, ACTN1, IL32, ADHFE1, PRICKLE2, FES, TACC1, PPP1R18, DLEU7, FBXO5, UXS1, JAG2, CC2D2A, IL17RC, MTERF2, SOX13, PANK4, PTGDR, TRAF5, AP1M1, MRTO4, TPST1, CISH, MYH9, ZNF485, ZAP70, RPL13, HLA-DMA, CTTN, APOL3, TRPC4AP, PTBP1, SUMF2, PHC1, RNF216, SH2D7, FLNB, HS6ST1, GPR55, CACNA1C, NPM1, SH2B2, RALB, SYDE1, DYNC2I1, PIK3R5, MAP3K14, WT1, PABPC4, NKX2-6, MYO1C, KLK1, BRCA2, PIPOX, KLF2, KAT6A, PLEKHA6, SLC43A2, AVPR1B, GADD45GIP1, TWF2, DNM3, SIAH3, SLC9B2, PHF19, VWA7, ZP1, MDC1, ATP8A2, LMO1, NOS1AP, SRRM3, TRIM71, JAML, CCDC24, ZFAND2B, CHCHD4, ARHGEF25, CD38, CROCC, PARP1, PIP4K2A, PRKCH, KCNIP3, SLC19A1, TNF, KMT2A, TBC1D14, SOX18, CRTAC1, ARSJ, GPX1, RET, SNX10, SIK2, SLC1A4, KDM2B, C19orf44, NTF3, TRIO, ISG15, LYN, MAS1L, GAL3ST3, ITGB5, C10orf95, MXD3, PARD3, KIAA0513, CACNA2D4, PSTPIP2, XYLT1, DUSP23, AKAP8L, PAOX, ZNF668, NADSYN1, RHBDD2, DENND1A, TMEM33, RHBDL3, FGR, JMJD8, FBXL18, SHC1, ITPR1, ERG, C5AR2, PATZ1, TTC22, TOGARAM2, STXBP4, ACSF2, NEURL1B, MED15, KIF7, SLC38A10, SLC24A3, RECQL5, BLOC1S3, CCDC33, ACSBG1, GNG12, RYBP, GNG7, NSMF, SH2D4A, RNF44, ZNF362, EDARADD, PCCA, ZFYVE21, TANC1, KIF5C, PEBP4, FOXD2, OXA1L, VEGFC, ECI1, CARD11, MYOM1, LZTS2, NT5C1A, ZFHX3, ATF3, PYROXD2, TBC1D2B, MACROD1, AKAP13, CPNE5, ADGRA2, UBE2C, MAG, TRIM69, PAX5, ABTB3, RUSF1, SCIMP, RASA3, CDYL, KLF11, CREM, MYH10, OSBPL6, EMP1, CRACR2A, TRAF4, PRX, SLCO4A1, TP63, CACNA1D, ADCY9, SLC11A2, PRKG2, PFKFB3, VWF, HNRNPUL1, AK8, DUSP2, MAN1C1, KSR1, PCDH9, POP7, IQCN, AKT3, RIT1, PDLIM7, DMTN, SYNGR1, LHPP, NPPA, GALNT16, MANF, FBRSL1, PRKAG2, RNF145, STX2, TRIM14, SUSD6, IGSF9B, DNTT, MFSD2B, CFAP46, ATXN2, BHLHE40, STXBP5, IRF2BP1, PAFAH1B1, CCDC88B, GALNT5, STIM2, TMEM51, PCIF1, KCNJ11, NFKBIE, VPS52, USP7, MYO5C, SELENON, SNED1, NR2F6, ADARB1, DPP9, CCDC80, CLIP3, PRDM10, LMO7, FOXJ3, INPP5K, PRRT1, BANP, PCF11, PYCARD, ATP9A, PPP1CB, IMP3, HSD17B8, ZBTB17, ZBTB16, SMIM3, CAPZA2, ITM2C, ARHGDIA, BABAM2, UBTD2, SLC52A3, ZMIZ1, ASAP1, LPIN1, ZBTB25, ADORA2B, CRTC1, COLEC11, TP73, CLDN10, NCF4, ARHGAP29, SPIB, SYNJ2, BAG6, MECOM, CLUL1, GP5, HAP1, METTL26, ASB2, ANPEP, ATP11A, PIP5K1C, NAV2, ARID1A, HNRNPF, CAPZB, RBM8A, B3GALNT1, ARF1, COMMD7, NOTCH4, PRF1, SFI1, PITPNM2, XXYLT1, TRIM65, TSHR, HTT, SMAD6, USP22, RPS5, ANKRD44, CPAMD8, PCBP1, HK3, TNK2, ARL3, ANKLE1, KRT8, ACACA, IQSEC1, TNPO1, CUX1, TREX1, UNC119B, HSD17B14, ABR, PLD2, DHX33, THRA, PRKAR1B, RNF4, HPN, KLHDC4, RHOC, RAP1GAP2, RXRB, CDC42BPB, CUTA, MOB3B, TPK1, ITPK1, CX3CR1, ABTB2, TBC1D5, CORO2B, RARRES2, INPP5D, SYNGAP1, SIK3, HK1, ST6GAL2, KRT71, PITHD1, EFEMP2, RAB34, CPNE3, FAM131A, SLC20A1, TTLL1, ELOVL6, TNFSF14, GNPDA1, ADD3, ETS2, LDLRAD3, SPTLC2, RPS6KA4, PLEKHO2, LSP1, SFSWAP, WNK1, PAK4, CAVIN1, TNIK, RFXAP, PITPNC1, RALA, STXBP2, CLASP1, TRIP6, GMDS, RASSF5, CARS2, RCAN3, ANXA13, ARHGEF26, MYOM2, HOXA4, GIT1, SCOC, SEMA4A, TNIP2, FLRT2, ALPP, LST1, SH2D3C, PRR29, NFKBIL1, INPP5E, GPR162, LRRN4CL, BAIAP2, ZNRF1, TP53I13, SMAD3, PLEKHF1, ADAP1, MAN1A1, TAOK3, BCAN, ACOX3, DENND4A, FKBP5, DHRS3, KLF16, E2F1, MEGF6, IGDCC3, RGS10, RHOBTB2, EVC, ATP10A, C3orf18, CCDC88C, ADAMTS14, PCGF3, RNGTT, COL22A1, NRDC, TAF10, IL2RB, NTPCR, HOXA7, ATOH8, APBA2, ADTRP, NCMAP, CSNK1G2, PIM3, WDR37, CCL2, CDK6, RAD52, IRF5, CBFB, MYO1G, SPECC1, NTAN1, NFE2L2, SLC45A3, ARL4C, MVP, PTK2B, RARG, GNA12, RCAN1, TRIM11, PPP1R9B, TBC1D9, TNFRSF8, TGFBR2, KCNQ1, ZFPM1, ARHGEF3, ZC3H12D, TEPSIN, STAT4, FBXL16, FGF2, BCL11A, ACSM3

Column: ADVS-13-e16704-s001.xlsx-eTable13-Unnamed_9
Genes (916): MEOX1, NME9, NTPCR, SMIM3, MFSD2B, UBE2D3, KIF3C, LRIG1, MOB3B, ZAP70, DOK4, C6orf132, FGF23, SETD1B, PTPRN2, TRIM71, SSH1, RNGTT, CCDC92, SNX15, ZNF19, C3orf18, TMEM51, RCAN1, ASNS, RIN3, PLD6, SLC29A1, RPTOR, PCBP1, RBM26, RXRB, RARA, ACOX3, PYCARD, ITGA2B, IL32, GRK5, RASA3, IL2RB, APOL3, IL3, AKAP8L, PODN, RBMS1, SORCS2, OCLN, NFKBIE, KLF11, FAM171A2, NXN, SIAH3, TLL2, KAT6A, ABR, SFI1, BCAN, XYLT1, SRRM3, ARHGEF12, RPL13, COLEC12, IL7, SRGAP3, GNA12, NT5C1A, NPM1, CNR2, DNMT3A, EDN2, FES, PDLIM7, CHLSN, MBLAC1, NKX2-6, CRTAC1, DENND1A, PRICKLE2, ITPR1, METTL26, ACACA, SLC18A2, CACNA1C, ATP10A, NEK6, KLK1, TMEM33, PITPNM2, HOXB4, ELP6, PTK7, TNFRSF8, MPRIP, ADK, SHANK1, MYH9, HOXA4, JAG2, IGDCC3, USP22, CHRM2, STAT4, SPATA33, CNTNAP2, SH2B2, STXBP2, TLE3, UNC119B, CD59, ADRA2A, IGSF9B, RNF44, ITPK1, CELF1, FCRLB, NCF4, CAMTA1, CBFB, BLOC1S3, ADH1C, FOXI2, PGAP3, RCAN3, ATP11A, TBCD, DTHD1, MAS1L, UBE2Z, REST, PATZ1, VPS52, ETS2, PELI2, PATL2, SCIMP, RAP1GAP2, PACS2, DBP, ARAP1, OSBPL6, TNIK, TRMU, STX2, NFE2L2, KLC2, KIF7, NOTCH4, TNFSF14, TRAF4, XXYLT1, CSRP1, IMP3, CYSTM1, KLHL6, REM2, GALNS, MYH10, C19orf44, DUSP6, BTBD19, HMHB1, SLC9A3, SYDE1, PSTPIP2, GADD45GIP1, PIP5K1C, GNG11, HPS4, TAF10, TAOK3, B4GALT1, TM4SF5, HNRNPF, EDARADD, C4orf36, TNN, IFITM1, ARF1, PTGDR2, ARHGEF3, IGF2BP3, CHCHD4, FAM110A, TCP11, ZNF385D, PHC1, ANKRD11, KLHDC8B, PSD, RBPJ, CPAMD8, ACTN1, ARL3, SELENOT, ST7, KRT8, PYROXD2, RERE, KLHDC7B, HLA-DMA, ASAP1, LST1, SH2D4A, SYNJ2, ZFHX3, PRX, GALNT2, JAML, BABAM2, OPRM1, RNF145, ARID5B, IL4R, TEPSIN, TRAF5, ATP9A, SEMA7A, KCNAB3, MAPK7, TNRC18, CC2D2A, MRTO4, RPS6, TRIM14, PRDM10, PITHD1, GALK1, HNRNPL, NTF3, RGS3, AQP1, MBNL2, SHLD1, CTTN, TACC1, REEP4, DTNB, ATXN2, TRPC4AP, HMGA1, RNF216, PTBP1, CBX7, GNPDA1, GPX1, ACSBG1, CRACR2A, ARHGDIA, CYP26B1, LRRC43, B4GALNT4, PLEKHO2, H6PD, BIK, ZC3H3, SOX13, SLC45A3, RECQL5, CPNE5, TNIP2, TP53I13, PIK3R5, MAG, DHRS3, DNASE1L2, CENATAC, PMEPA1, ATOH8, CRTC1, ENTPD4, MAN1A1, LRP5, SLC2A1, SFSWAP, SYNGR1, GBP5, JARID2, CCDC88C, UXS1, RPS5, SLC38A10, AKAP13, ECI1, SNX10, EFCC1, CDKAL1, PYROXD1, SYNGAP1, MAD1L1, LY6G5C, BHLHE40, RORA, MXD3, TAP1, LATS2, LRRC8D, DUS1L, CACNA2D4, BAHCC1, CSF2RB, ARHGAP20, SLC9B2, CACNA1D, CROCC, TAF1B, SEMA4A, CDC7, EXT1, CYTH4, PRDM16, PRRT1, ECE1, OSBPL5, HNRNPUL1, PEX10, ITM2C, UNC119, KAZALD1, C10orf95, CREM, MAPK13, PPP1R18, DUSP4, TCEA3, KIF5C, ACSM3, MYOM1, JCAD, PRKCZ, PPP1CB, UBE2C, EFEMP2, PRKG2, CAMKK1, TPST1, MTERF2, BST2, ITGAL, TECPR2, STIM2, RPS3A, USP7, FLRT2, PCGF3, CLASP1, WWOX, RHOG, CCDC24, PEBP4, FBXL16, HIF3A, PITPNC1, PPARGC1B, AHRR, SORL1, LMO1, AK8, ZNF710, CARS2, NFIC, RBM8A, FURIN, KLF13, PABPC4, CAND1, FECH, ELK3, RPAP3, ROR1, CRYGN, CLN5, HOPX, MAPKBP1, TGFBR2, SCD, ADAMTS14, RHBDD2, MCF2L, LRRN4CL, TTLL1, SLC19A1, ARVCF, ASB2, NADSYN1, PRR29, GDF11, PSMB8, SEZ6, TFPI2, LTB4R, AVPR1B, ABTB2, PNMA1, ADAMTS10, TXNRD1, SOX18, PAOX, EGLN2, SPTLC2, RFXAP, CD300A, HIC1, CUX1, TNFRSF4, CAPZB, DNM3, SLFN12L, ADARB1, NFATC2, SEL1L3, MANF, CLU, CDK6, APH1B, NFKBIL1, NKX6-3, FKBP1A, KMT2A, EFNA1, GGA2, ABCC4, NFKBIA, SPG11, CORO2B, NTAN1, MTRFR, RUSF1, TRIM65, JMJD8, DNTT, NR1H3, PFKFB3, KLF2, KRT1, ANKLE1, NPPA, ST6GAL2, CBFA2T3, FNBP1, SLCO3A1, FLNC, RARRES2, ZNRF1, TSHR, SLC39A1, OR2B6, SLC50A1, CISH, TWF2, NR2F6, EFNA5, C1QTNF3, TPK1, E2F1, PPP1R9B, PARD3, FHOD3, MRPL55, PKM, DGKA, TRIM11, RGS10, CSF2, CFAP46, GTPBP2, GNG7, C5AR2, HK1, ZC3H12D, KRT71, LGR6, LIMD2, STXBP5, CSRNP1, TPI1, IRF5, RYBP, LHPP, MCC, TRAF3, ADCY9, CEP135, TNF, DLEU7, SNED1, NRROS, PCF11, PTK6, RUNX3, SLC11A2, JADE1, PCCA, PDZD2, PRSS23, GJC1, DPM2, CUTA, SMOC2, ZFYVE21, WNK1, STXBP4, PRKCH, BCL11A, VWA7, ANXA4, GMDS, LMO7, LRRC32, SIN3B, SHANK2, EOMES, PLD2, PRDM15, HIVEP3, SLC43A2, VPS25, TTC22, IRF2BP1, PANK4, FBLN7, PAFAH1B1, QTMAN, LTA, AKT3, AP1M1, KCNN4, INPP5D, RALB, SIK2, CDC42BPB, INPP5E, KCP, AXIN1, BCO1, TSPAN4, USP2, NREP, FCN2, ZBTB25, TELO2, CLUL1, SGIP1, FAM222B, HSD17B14, SLC4A8, TOLLIP, RBM20, ZNF354B, SMG6, ZNF485, XPO6, ULK4, HTT, SUMF2, MLXIP, SLC40A1, MTSS1, KSR1, MED15, WDR5, MFHAS1, CX3CR1, TANC1, NAV2, DYNC2I1, GALNT16, FKBP5, MIDEAS, IFT122, SLC20A1, LYN, TRIO, CAVIN1, ST3GAL1, ADGRA2, ZNF668, ZDHHC14, F2RL3, VKORC1, NDUFS5, CYP1A1, DDHD1, TSEN34, PLEKHA6, SPECC1, TM4SF19, ELOVL2, APBA2, SH2D3C, DGKD, ANPEP, ADGRL1, PIK3IP1, LZTS2, LSM4, ARSJ, PODNL1, OXA1L, FGF2, ZC3H12A, LSP1, PRRT3, KDM2B, SLCO4A1, EZR, NEURL1B, GIT1, CAPZA2, SMAD6, THRA, FAM131A, GPR162, WDR37, ATF3, TIAM2, ADD3, ZNF608, WNT8B, RAB34, TBC1D9, PLCL2, BNIP2, FBRSL1, CLSTN1, EVA1B, GTPBP1, ERG, VARS1, ARHGAP29, KCNA3, TLCD1, PLEC, RALA, RIT1, SLC5A4, TBC1D16, EMP1, NOS1AP, PLAGL1, SKI, BCL2, TBC1D2B, SCOC, TMPRSS6, GALNT5, MYO1C, MEGF6, MDC1, CCDC71, FOXJ3, DTX1, RAPGEF1, NSMF, NFE2, KLF16, ACTB, PIP4K2A, EVC, DUS2, GSTO2, ACOX2, BASP1, MS4A15, SLC52A3, GFI1, ANKS1A, DHX33, ARMC7, B3GALNT1, HOXA7, FGR, SPSB1, ZBTB16, FOXD2, PANK2, ADO, ZMIZ1, BMF, KCNQ1, EXOC2, FBLN2, CPNE3, CRYL1, PITPNA, LPCAT1, LMNA, EVC2, FBXL18, CDKN1A, SLC1A4, HOXB3, ANXA13, MTURN, LOXL1, STK24, PSMA7, TTYH1, RHOBTB2, MVP, TOGARAM2, CHRNA5, NCMAP, DMTN, MAP3K14, ADHFE1, MAP2K5, CPA3, SERINC5, NOTCH1, PTK2B, GP5, CARD11, KIAA0513, SPIB, INPP5K, PAX5, DENND4A, KLHDC4, TPM4, TCEA2, CACNB2, GNG12, HDAC4, LRRC47, BANP, PRKAR1B, MBTPS1, TNPO1, PAK4, BRCA2, RNF39, CD38, ZBTB17, TREX1, TEX19, RAD52, ACSF2, UBASH3A, MYOM2, COMMD7, TRIM69, RHOC, ITGAM, GPR39, GPR68, HK3, COL22A1, CERS4, ACHE, FRMD4A, COL25A1, TRIP6, NRDC, PLAT, KMT5A, KLF6, SRRT, PLXND1, BCL7A, POLRMT, NFE2L3, SLC1A5, APBA3, SLC43A3, RPS6KA4, TIGIT, PIM3, TBC1D5, CDYL, CALHM2, CCDC88B, PLEKHF1, KIAA1614, ELOVL6, MACROD1, TBC1D14, RARG, ARHGAP21, ITGB2, HPN, SELENON, MIB2, MYO1G, GPR55, CREG1, EEIG1, HDGF, DENND1C, ABCC1, RHBDL3, CFLAR, KIF1C, TP63, PRR15, ARID1A, SIK3, TNFRSF1B, TEKTL1, CNOT12, SHC1, SPN, VWF, ITGB5, SFRP5, PCDH9, LPIN1, DDIT4, PPP1R13L, AVP, RASSF5, ASIC2, ADAP1, MYO5C, PHF19, MINK1, HS6ST1, FAM171A1, TNK2, ACOT2, NRG2, GLIS1, THBS1, ANKRD44, ADORA2B, PARP1, TPM1, ZP1, MT2A, KCNIP3, ZBTB4, CCDC33, CD247, UNC45A, WDR91, PRKAG2, FBXO5, SLC24A3, PUSL1, CSNK1G2, TMEM114, PRF1, ALPP, WT1, GAS7, ARL4C, GPSM3, ATP8A2, MECOM, RPS18, FAM181B, GAL3ST3, TRIL, PPP1R15A, PIPOX, ARHGEF26, VEGFC, PDE6G, CLIP3, RET, SUSD6, PCIF1, FSIP1, ARPC1B, IQCN, CXCR5, WBP1L, IL17RC, DLG5, ZFPM1, ADTRP, DOK2, TP73, ADAMTS2, LINGO3, RFX7, MAN1C1, DPP9, HSD17B8, RELL1, ITIH1, ZFAND2B, BAIAP2, ZNF362, LIME1, PTGDR, NADK, PTGFRN, CCL2, SH2D7, TDRD10, KCNJ11, CLDN10, CCDC80, DUSP2, VMP1, HAP1, POP7, SORBS1, RNF4, BAG6, UBTD2, RPL28, ISG15, POU3F1, ABTB3, SMAD3, RELT, COLEC11, TACC2, FLNB, DUSP23, UBE2G2, IQSEC1, XKR6, LDLRAD3, ARHGEF25
